Paper: PMC11056120
Source: Rummagene, which extracts columns of genes from supplementary tables. Genes are given as human symbols even where the study used another organism, and not in the table's order.

Column: JAH3-13-e032708.nxml-Table_1-Gene
Genes (21): ACYP2, ATM, CARMIL1, CTC1, DCAF4, DHX35, MOB1B, MPHOSPH6, NAF1, PARP1, POT1, PRRC2A, PXK, RFWD3, RTEL1, SENP7, STMN3, TERF2, TERT, ZBTB46, ZNF208

Column: JAH3-13-e032708-s001.pdf-6-STN1
Genes (8): ATM, CTC1, DCAF4, MPHOSPH6, RFWD3, STN1, TERF2, ZBTB46
